Paper: PMC13768473
Source: Rummagene, which extracts columns of genes from supplementary tables. Genes are given as human symbols even where the study used another organism, and not in the table's order.

Column: v1.xml-TABLE_1-Gene_symbol
Genes (6): COL3A1, HAS3, MMP2, GAPDH, KITLG, TIMP2
